Paper: PMC10009162
Gene lists read by software from the paper's tables and supplementary files (Rummagene). Names were converted to human gene symbols, whatever the organism studied; row order is not kept.

Column: Table2.XLSX-Sheet1-Gene
Caption: Click here for additional data file
Genes (543): A1CF, ABCB6, ABCC12, ABCC2, ABTB3, ACHE, ACTBL2, ACTL8, ADGRF1, ADGRF5, ADH1C, ADH4, ADH7, ADORA1, ADSS1, AFP, AIFM2, AKR1B10, AKR1B15, AKR1C1, AKR1C2, AKR1C3, AKR1C4, AKR1C8, AKR1E2, AKR7A3, ALDH3A1, ALDH3B2, ALOX5AP, ALPG, AMBP, ANKDD1B, ANKRD34B, ANKRD36C, ANKRD40CL, ANKS4B, ANOS1, ANXA10, APOA5, APOBEC2, APOH, AQP1, AQP2, AQP5, AQP6, ARHGAP20, ASB11, ASIC5, ASPG, ATP10A, ATP13A4, ATP13A5, AVPI1, B3GAT1, B4GALNT1, B4GALNT2, BAG2, BARX1, BCAN, BCAS1, BEAN1, BHMT2, BMP3, BRINP1, C12orf56, C16orf89, C7orf57, C8G, CA10, CA12, CA8, CABYR, CALCA, CARD14, CASR, CBR1, CBR3, CBX2, CCK, CCL13, CCL17, CCL28, CCR3, CCR9, CD1A, CD1B, CD1C, CD1E, CD207, CDH20, CDH3, CDK15, CDK5R2, CES1, CFHR1, CGA, CHAT, CHGA, CHODL, CHRNA5, CHRNB4, CIDEC, CILP, CKMT1A, CKMT1B, CLDN16, CLDN9, CLEC4F, CLEC5A, CLPSL1, CLPSL2, CMBL, CNGB3, CNTNAP2, COL17A1, COL21A1, COL25A1, COL8A2, COLEC12, COMP, COX7B2, CPLX2, CPPED1, CPS1, CRABP2, CRISP3, CRYGN, CSAG1, CSAG2, CSAG3, CSF2, CST6, CTAG2, CX3CL1, CXCL14, CYP24A1, CYP4F11, CYP4F2, CYP4F3, CYSLTR1, DDC, DDX3Y, DEFB1, DIO1, DIRAS3, DLX3, DMBT1, DMBX1, DMRTC2, DNAH11, DNAH2, DPP4, DPYD, DRGX, DUSP4, DUSP6, EGF, EIF1AY, ELFN2, EMB, ENPP3, ENTPD8, EPS8L3, EPYC, EREG, ERICH5, ETNPPL, EVA1A, EYS, F2, F7, FABP3, FADS6, FAIM2, FAM9B, FBXW10, FBXW10B, FCER1A, FCGBP, FEZF1, FGA, FGB, FGF12, FGF20, FGG, FGL1, FNDC10, FOXO6, FOXQ1, FXYD3, FXYD4, FZD10, G6PD, GABBR2, GABRA3, GABRB3, GAL, GALNT17, GALNTL6, GAST, GCLC, GCLM, GCSAML, GDA, GDF5, GFY, GGTLC1, GGTLC2, GKN2, GLB1L3, GLDC, GLTPD2, GLYATL2, GMNC, GNG4, GPR12, GPX2, GRAMD1B, GRIN2A, GSR, GSTA1, GSTA2, GUCA2B, GULP1, HABP2, HACD1, HAL, HAS3, HAVCR1, HBQ1, HCN4, HGD, HHATL, HHIP, HHIPL2, HHLA2, HLF, HMGA2, HNF4A, HOXC13, HOXD1, HOXD13, HOXD4, HPCAL4, HPGDS, HRG, HS3ST5, HTATIP2, ICAM1, ICAM5, IGF2BP1, IGFBP1, IGFL2, IGSF9B, IL22RA2, IL36G, IL37, INA, INHA, INSL4, IPCEF1, IRS2, IRS4, IRX2, IRX6, ISM1, ITGA2, ITGB3, ITGB8, ITPRID1, IVL, IZUMO2, JAKMIP3, KCNA3, KCNE4, KCNJ15, KCNK5, KCNQ5, KCNU1, KCNV1, KDM5D, KIAA0319, KIF1A, KLB, KLHL31, KLK6, KLK8, KNG1, KRT14, KRT32, KRT6A, KRT6C, KRT75, KRT83, KYNU, LBP, LCT, LDLRAD1, LGALS12, LGSN, LIN28B, LOC102724197, LRIG3, LRP1B, LRRC31, LRRC52, LRRC66, LRRN4, LRRTM1, LYPD3, LYPD6B, MAGEA1, MAGEA10, MAGEA12, MAGEA3, MAGEA4, MAGEA6, MAGEA9, MAGEB2, MAP2, MCEMP1, MCF2, ME1, MEGF11, MICAL2, MMP13, MMP28, MRC1, MS4A15, MS4A2, MSLN, MSMB, MUC13, MUC21, MUC22, MUC5AC, MYBPC1, MYBPH, MYBPHL, MYO1G, MYOZ1, NAPSA, NECAB2, NECTIN3, NEIL3, NETO1, NHS, NKAIN2, NKAIN3, NMB, NMNAT2, NPTX1, NPW, NQO1, NR0B1, NRG4, NT5E, NTS, NXNL2, ODC1, OPN3, ORM2, OSGIN1, P2RY12, PADI1, PAH, PANX2, PCK1, PCP4, PCP4L1, PCSK2, PDE10A, PDLIM4, PFN2, PGC, PGD, PHOX2B, PI3, PIGR, PIK3C2G, PIR, PKD1L2, PLA2G10, PLA2G2C, PLAT, PLD5, PNLIPRP3, POF1B, POPDC3, POU3F2, PPARGC1A, PPP1R14C, PPP1R1B, PPP2R2C, PRAME, PRDX1, PRRX2, PSCA, PTGR1, PTPN13, PTPRT, PTPRZ1, RAB44, RASD1, RASGRF1, RBFOX1, REC114, REN, RETN, RHCG, RHEX, RIMS1, RIMS2, RIPPLY2, RNF175, RNF186, ROS1, RPS4Y1, RRAD, RTN4RL2, RYR1, S100B, S100P, SACK1F, SCGB3A1, SCN2B, SCTR, SCUBE3, SDCBP2, SEMA3A, SEPTIN3, SERPINA3, SERPINA4, SERPINB5, SERPIND1, SFTPA1, SFTPA2, SHC3, SHISA2, SHISA3, SIX2, SLC13A2, SLC13A5, SLC14A2, SLC15A1, SLC16A14, SLC16A9, SLC1A7, SLC28A3, SLC34A2, SLC44A5, SLC47A2, SLC5A1, SLC60A1, SLC6A20, SLC6A3, SLC7A11, SLC7A2, SLC9A2, SLCO1A2, SMOC1, SOX14, SPINK4, SPMAP2, SPMIP5, SPMIP8, SPRR1B, SPRR2D, SPRR3, SPTB, SPX, SRXN1, STAC, STXBP5L, SUSD4, SYNDIG1L, SYT12, SYT13, TACC2, TACR3, TALDO1, TAT, TDRD10, TDRD5, TESC, TEX15, TFAP2D, TFF1, TFPI2, TGM3, THBS4, THPO, TINAG, TLR2, TM4SF20, TM4SF5, TMEM63C, TMPRSS2, TNC, TPD52L1, TPSB2, TPSD1, TRABD2A, TRIM16, TRIM31, TRIM40, TRIM50, TRIM55, TRPM8, TSKU, TSPAN7, TSPAN8, TSPOAP1, TXNRD1, UCHL1, UGDH, UGT1A1, UGT1A3, UGT1A6, UGT1A7, UGT2B4, UMODL1, UPK1B, USH1C, USP9Y, UTY, VAX1, VIPR2, VSIG1, VSTM2L, WDR72, WFDC10B, WFDC13, WFDC3, WIPF3, WNT7A, WSCD2, ZFP42, ZFY, ZNF462, ZNF750, ZPLD1, ZSCAN4
